Paper: PMC9843999
Gene lists read by software from the paper's tables and supplementary files (Rummagene). Names were converted to human gene symbols, whatever the organism studied; row order is not kept.

Column: 12967_2023_3881_MOESM3_ESM.doc-0-Gene_ID; 12967_2023_3881_MOESM3_ESM.doc-0-Gene_Name
Caption: DEGs were identified when comparing the UC and control groups, of which 1,258 and 1,0**3**  Additional file 3: Table S3. Top 400 up-regulated genes of UC group vs control group
Genes (364): ABCA12, ABCC1, ACE2, ACKR4, ACP3, ACSL1, ACSL4, ADAM9, ADAMTS12, ADAMTS2, ADAMTS7, ADAMTS9, ADGRE2, ADGRE3, ADGRG3, ADGRG6, ADGRL4, AGT, ALDH1A2, ALPK3, ANGPT2, ANGPTL2, ANGPTL4, ANLN, ANXA1, AQP9, ARHGAP11A, ART3, ASAP1, ASPM, ATAD2, AXDND1, AZGP1, BEAN1, BGN, BHLHE40, BIRC3, BMAL2, BNIP3, BRCA2, BUB1, BUB1B, C18orf54, C2CD4A, C4BPA, C5AR1, CALCRL, CALU, CARD6, CCDC3, CCL11, CCL22, CCL24, CCN4, CCNA2, CCNO, CCR3, CD274, CD300E, CD55, CD80, CD84, CDCA2, CDH11, CDH3, CDH5, CDR2L, CEMIP, CENPE, CENPF, CENPI, CEP55, CHI3L1, CHRDL2, CHST3, CIP2A, CIT, CKAP2L, CLDN1, CLDN14, CLDN2, CLEC5A, CLEC7A, CLSPN, COL12A1, COL15A1, COL18A1, COL1A1, COL1A2, COL4A1, COL4A2, COL5A2, COL5A3, COL6A3, COL6A5, COL7A1, COL8A1, CPXM1, CREB3L2, CSF2RB, CSF3R, CTHRC1, CTSK, CXCL17, CXCL6, CXCR2, DAPP1, DCSTAMP, DDIAS, DDIT4, DIAPH3, DNA2, DNAJC10, DOCK4, DPY19L1, DSG3, DYSF, ECT2, EDNRA, ELOVL5, ENTPD7, ERCC6L, ERO1A, ERRFI1, F2R, F2RL2, FADS1, FADS2, FAM111B, FAM177B, FAP, FBN1, FCGR2A, FCN3, FGF1, FIBIN, FILIP1L, FLT1, FMO3, FOSL1, FOXP3, FOXQ1, FPR2, FSTL1, GAL, GALNT2, GBP5, GJA5, GJC1, GK, GLCCI1, GLT1D1, GLYATL1, GNA15, GPR176, GPR4, GPT2, GPX8, GRHL1, HASPIN, HCAR2, HCAR3, HECW2, HEG1, HGF, HIF1A, HK3, HOMER1, HTRA3, HYOU1, IGF2BP3, IGFBP5, IKBIP, IL13RA2, IL17REL, IL1RN, IL2RA, INHBA, INSC, IQGAP3, IRAK3, ITGA2, ITGA5, ITGAX, JAK2, KCNJ15, KCNJ8, KDR, KIAA1549L, KIF11, KIF14, KIF18A, KIF20A, KIF20B, KIF21B, KIF23, KIF24, KIFC3, KIRREL1, KLHL5, KNL1, KRT6B, KRT7, KRT80, KYNU, L1TD1, LAMC2, LATS2, LAX1, LDLR, LILRB2, LIPG, LOXL2, LPAR3, LPCAT1, LPGAT1, LPIN1, LPL, LRP8, LYN, LYZ, MATCAP2, MCAM, MCM10, MDFI, ME1, MEOX1, MKI67, MMP1, MMP10, MMP12, MMP3, MMP7, MRAS, MSN, MTCL1, MUC5AC, MYEOV, MYO1B, NAMPT, NCAPG, NCF2, NID1, NOCT, NOTCH3, NOTCH4, NUGGC, NUP210, OAS3, OLFML2B, OPRD1, OSBPL3, OSMR, PARP14, PARPBP, PCDH17, PCSK1, PDGFRB, PDGFRL, PDPN, PECAM1, PFKFB3, PITPNC1, PLA2G3, PLAU, PLEKHG2, PLEKHN1, PLXNA1, PODXL, PROK2, PRSS2, PRUNE2, PSAT1, PXDN, RAB31, RALGPS2, RECQL, REG3A, REG4, RELT, RGS5, RHOD, RIPOR3, RNF213, RPS6KA2, RUMY2, S100A12, SACK1A, SAMD9L, SEC14L2, SEC24A, SEC24D, SELE, SELP, SERPINB3, SERPINB4, SERPINB5, SERPINB7, SERPINB8, SERPINE1, SERPINE2, SFRP2, SGIP1, SGMS2, SH3PXD2B, SLC11A1, SLC26A4, SLC28A3, SLC6A20, SLC6A6, SLC7A11, SLC7A5, SLC9A7, SLCO4A1, SNCAIP, SORCS2, SPARC, SPHK1, SPINK4, SPNS2, SPRR1A, SPRR1B, SRD5A3, SRPX2, ST3GAL1, STARD4, STARD8, STAT1, STC1, STIL, STOM, STRIP2, STX11, SUCNR1, SULT2B1, TAP1, TCN1, TGFBI, TGM2, THBD, TICRR, TIMP1, TM4SF1, TM4SF18, TMEM158, TMEM165, TNC, TNFRSF10C, TNFRSF12A, TOP2A, TPM4, TREM1, TRIB2, TRIB3, TRIM29, TTC9, TXNRD1, VMO1, VNN2, VSIG1, VWF, WNT5A, XKR9, ZNF469

Column: 12967_2023_3881_MOESM8_ESM.doc-0-Gene_name
Caption: To confirm these findings, qPCR was used to assess the expression of these **8**  Additional file 8: Table S8. Primers used in qRT-PCR
Genes (6): COL6A3, HLA-DRB5, MMP1, MMP12, PIK3CD, TIMP1
